Gene lists read by software from the paper's tables and supplementary files (Rummagene). Names were converted to human gene symbols, whatever the organism studied; row order is not kept.

Genes (5): PTGS2, MMP2, GAPDH, MMP9, VEGFA
Column: mv-v31-160.nxml-Table_1-Primer

Paper: PMC12221309
